Gene lists read by software from the paper's tables and supplementary files (Rummagene). Names were converted to human gene symbols, whatever the organism studied; row order is not kept.

Genes (31): ACSM2A, ACVR1B, CFI, CLDN2, COL1A1, COL1A2, COL6A2, CST3, CXCL14, CYBA, EPCAM, FN1, IER3, ITGA11, IVNS1ABP, LCN2, LTBP2, MARK3, MDK, MFGE8, MMP7, MYRF, NNMT, PIGR, PMEPA1, REC8, SLC3A1, TGFBI, TMEM176A, TMEM176B, ZNF827
Column: DataSheet3.xlsx-Suppl_table_11_1-Unnamed_1

Genes (417): A4GALT, ABCA9, ABL2, ACACA, ACOT1, ACTR2, ACTR3, ADAMTS5, ADPRS, AFF1, AFG3L2, AGAP1, AHCTF1, AHSG, AIP, AKAP12, ALDH1A2, ALDH2, ANAPC10, ANK3, ANKDD1B, ANKH, ANKRD13C, AP1M1, AP3S1, APOC3, APOL3, APPBP2, ARFIP2, ARHGAP29, ARHGEF28, ARID4B, ASNS, ASPDH, ASXL3, ATP11B, ATP6V1F, AZI2, B3GALNT2, BAG2, BCAM, BNIP2, BORCS7, BRD3, BRICD5, BST2, BTBD8, BTG3, C1orf167, C3AR1, C3orf52, C8orf33, CAMK2B, CAMK2N1, CARD8, CASP7, CAV1, CAV2, CBX5, CCDC107, CCDC142, CCDC198, CCDC9, CCN2, CCND1, CCNL2, CD226, CD300LG, CD72, CD9, CDHR2, CDK17, CDS2, CEBPZ, CELF4, CEP290, CFAP20, CGAS, CHLSN, CHRD, CIRBP, CITED2, CLASP1, CLIC5, CLIP4, CMTM4, CNOT6L, CNPPD1, COA7, COL4A5, COPZ2, CPOX, CSNK1E, CSNK1G3, CYB5B, CYP51A1, CYTH3, DAB2IP, DCHS2, DCK, DDX39B, DEPTOR, DHRS2, DHRS3, DHRS4L2, DKC1, DMXL1, DOCK7, DONSON, DPYSL3, DRD4, DUSP1, ECHS1, EHD1, EIF1B, EIF5A2, ELOF1, ELP5, EMC10, EPB41L5, EPCIP, EPN1, ERCC2, EYA2, F3, FAM110A, FANCL, FBXO17, FBXO42, FCN3, FERMT2, FKBP3, FLRT3, FNBP1, FOXC2, FOXP4, FRMD7, FRY, FSCN2, GAL3ST3, GALK1, GALNT17, GAS1, GAS2L1, GKAP1, GLT8D2, GLUL, GLYR1, GPR107, GPSM2, GRIN2A, GTF2E1, GUCY1A2, GUCY1B1, H2AZ1, HACE1, HAO2, HIF1AN, HLA-DMA, HMGCS1, HMGN1, HNRNPM, HOXC11, HOXC8, HOXC9, HSPA13, HUNK, ICAM2, ID3, IDI1, IFI35, IGFBP3, IGFBP4, IL17RD, IL1R1, INPP5F, INSIG1, IQGAP2, IRAG2, ISCU, JAG1, JAML, JUND, KCNJ12, KDM7A, KIRREL1, KLC4, KLF12, KLHDC9, KLK6, KMT2A, KPNA4, KPNA5, KRCC1, LARP7, LAYN, LEKR1, LMAN1, LMO7, LONRF1, LPXN, LRIF1, MAL, MAP1LC3B, MAPK9, MAX, MBNL2, MCM2, MED1, MED8, MORC3, MOSMO, MRPL41, MRPS30, MSRB3, MTDH, MTG1, MTMR10, MTMR14, MXD3, MXI1, MYCBP2, MYL9, MYO18A, MYO5C, MYO9A, MYOF, NCCRP1, NDE1, NDUFAF1, NDUFB6, NDUFS1, NFKBIB, NFKBID, NFYB, NKTR, NOL11, NRP2, NT5C, NTRK3, NUCKS1, PARD3B, PARD6B, PASK, PCSK4, PDCD6, PDE1A, PDE3B, PDZD4, PHF5A, PIANP, PIGK, PIK3CA, PITPNM3, PKP4, PLA2R1, PLAG1, PLD6, PLEKHB2, PLEKHG3, PLPP3, PMP22, PNPLA6, PNRC1, POGLUT1, POLR2M, PON1, PPFIBP1, PPIG, PPP1CB, PRELID3B, PRKCI, PRNP, PRSS35, PTGDS, PURA, PURB, PYURF, RAB1A, RAB2B, RAD51C, RAD52, RAPGEF4, RBPJ, RBPMS, RCN2, RERG, RFC5, RGS16, RHOBTB3, RHOQ, RIOX1, RMI1, RNPC3, RPA3, RPGRIP1L, RPN2, RWDD4, SAMD13, SAXO4, SCN7A, SEH1L, SELENOW, SEMA3D, SERPINB1, SESN3, SET, SETDB2, SF3A3, SIX5, SKAP1, SKP1, SLC20A2, SLC22A6, SLC2A4, SLC30A4, SLC35F5, SLC48A1, SLC4A11, SLC5A10, SLITRK2, SLPI, SMARCA2, SMC6, SNAP29, SNRNP25, SNTB1, SNX21, SPART, SPI1, SPOCK1, SPOCK2, SPX, SQOR, SRFBP1, SRGN, SRP54, SRRM1, STAB1, STAMBP, STAT1, STBD1, STMN1, STT3B, STUB1, STX6, STXBP1, SUDS3, SUPT7L, SVIP, SYDE2, SYNPO2, TACC2, TAF1, TAF7, TCEAL5, TCF21, TCF25, TDG, TGFBR2, THTPA, TIMP3, TLE3, TMEM131L, TMEM160, TMEM208, TMEM219, TMEM33, TMEM9B, TNNT2, TNRC6B, TONSL, TRAF1, TRAPPC3, TRMT112, TSC22D3, TSEN15, TTF1, UBL7, ULK4, USP10, USP28, VCAM1, VEGFB, VEZF1, VGLL4, VKORC1, VMA21, VPS50, WBP1L, WDSUB1, WFDC12, WT1, WWP2, ZBTB10, ZBTB40, ZBTB5, ZC3H12C, ZC3H14, ZCCHC4, ZDHHC15, ZFP82, ZFP91, ZHX1-C8orf76, ZNF251, ZNF263, ZNF267, ZNF273, ZNF366, ZNF407, ZNF408, ZNF483, ZNF518A, ZNF664, ZNF84, ZNF99, ZNG1B
Column: DataSheet3.xlsx-Suppl_table_11_2-Unnamed_1

Genes (323): ABCB1, ABCB5, ABCC9, ABTB2, ACACB, ACAT1, ACSM2A, ACSM2B, ACSM3, ACVR2A, ADAM28, ADCY9, ADGRB3, ADGRE5, AGXT2, ALDH1L1, AMN, ANKDD1A, ANPEP, APBB1IP, AQP1, AR, ARHGAP22, ARHGAP42, ARSL, ASPA, ATOX1, ATP1B1, ATP6V0E1, B3GAT3, BIRC3, C3orf85, C5orf34, C7, CA10, CA4, CACNA1C, CACNA1D, CACNA2D3, CADPS2, CALCOCO2, CARHSP1, CASR, CCSER1, CD151, CD302, CD44, CDCP1, CDH4, CELF2, CHRM3, CHST9, CLDN10, CLPTM1L, CLU, CMYA5, CNTNAP3B, COL16A1, COL1A2, COL22A1, COL23A1, COL3A1, COL9A2, COTL1, CPLANE2, CRYL1, CTSZ, CTXND1, CUBN, CYB5A, CYP2S1, CYP7B1, CYSLTR2, DAPK2, DDAH1, DLGAP1, DOCK8, E2F7, ELL2, ENOX1, ENPEP, EPHA7, EPS8, ESRRB, ESRRG, EXO5, FAM20C, FAT3, FBLIM1, FGD6, FGFR3, FKBP1B, FLI1, FMO1, FMO4, FOXO1, FOXP2, FRMD5, FSTL3, FTH1, FUNDC2, FUT6, FZR1, GCNT7, GIPC2, GJB2, GLRA2, GLYAT, GNAO1, GPC6, GPR132, GPR137B, GPT2, GPX3, GRIK3, GRIK4, HAVCR1, HBB, HECW1, HGD, HMCN1, HNF4G, HPN, HS3ST5, HSD11B2, HTR3C, IL26, IRAG2, ITGA11, JCAD, KALRN, KCNH8, KCNIP4, KCNJ15, KCNJ3, KCNK13, KCNMA1, KCNU1, KIAA1755, KIF24, KLF8, KLHL4, KLHL6, KRT17, KRT19, KRT7, KYNU, L3MBTL2, LAMA1, LGALS1, LIMCH1, LIN9, LPAR6, LRP5, LRRK1, LRRK2, LSAMP, MACC1, MAMDC4, MAN1C1, MAPT, MAST4, MDK, MECOM, MME, MMP7, MR1, MRGPRF, MRPS28, MSRA, MXRA5, MYO7B, NAP1L2, NCKAP5, NDUFB7, NDUFS1, NECAP2, NFIB, NHS, NLGN4X, NLRP2, NOX4, NPIPB2, NPL, NPM3, NR6A1, NXNL2, OGDHL, OR6J1, OSBPL8, PAH, PAQR4, PCSK5, PDE4D, PDLIM1, PDZRN3, PERP, PFKFB2, PGAP3, PGLYRP2, PIERCE2, PIEZO2, PIGR, PIGV, PITPNC1, PKHD1, PLA2G10, PLBD1, PLCB1, PLCL2, PLCXD3, PLEC, PLS3, PMEPA1, POGLUT3, POLE, POLR3H, POU3F3, PPM1L, PRAME, PRICKLE1, PRICKLE2, PRTFDC1, PSD3, PTCD1, PTH2R, PTPA, PTPN20, PTPRE, PTPRG, R3HCC1, R3HDM4, RALYL, RAP1GAP2, REPS2, RNF113A, RNF152, ROBO2, RPL7L1, RPS19BP1, S100A14, SAMD3, SAMD5, SCAMP5, SCNN1A, SDK1, SELENBP1, SELENOS, SFRP2, SHC4, SIPA1L1, SLC12A3, SLC13A1, SLC14A1, SLC16A11, SLC16A4, SLC16A9, SLC17A1, SLC1A1, SLC22A12, SLC25A34, SLC28A1, SLC2A9, SLC34A1, SLC35F3, SLC3A1, SLC5A11, SLC5A12, SLC7A8, SLCO1B1, SMS, SORBS1, SORCS3, SP140, SPDL1, SPOCK3, SPSB4, ST13, STARD8, STRN4, STX3, SYNDIG1, TBX2, TCN2, TENM1, TESPA1, TFCP2L1, TIMD4, TIMM50, TM7SF3, TMEM176B, TMEM208, TMEM51, TMTC1, TMTC2, TNFAIP6, TNFSF15, TOB1, TOM1, TOX, TOX3, TPST2, TRPM3, TRPV4, TSPAN18, TUBA1A, TUBB4B, UFD1, UNC5D, USHBP1, VAV1, VAV3, VEGFC, VIT, VSNL1, WDR72, WDR86, XIAP, ZCCHC24, ZFHX3, ZNF446, ZNF486, ZSWIM3
Column: DataSheet3.xlsx-Suppl_table_11_3-Unnamed_1

Genes (890): ABCB8, ABCG1, ABI2, ABL2, ABLIM2, ACER2, ACOT11, ADAM10, ADAMTS12, ADAMTS15, ADAMTS16, ADCY5, ADCY7, ADGRL2, ADGRV1, ADPRS, ADRA1B, AFAP1, AFDN, AFF3, AIF1L, AIMP1, AK5, AKAP12, AKT2, ALDH1A2, ALPK2, AMOTL2, ANAPC1, ANAPC5, ANK3, ANKH, ANKMY1, ANKRD11, ANKRD12, ANKRD26, ANKRD30B, ANKRD36C, ANKS3, ANXA1, ANXA3, AP3B1, APBA1, APP, AQP9, ARAP2, ARB2A, ARFIP1, ARHGAP10, ARHGAP20, ARHGAP28, ARHGAP29, ARHGEF12, ARHGEF28, ARID1B, ARIH1, ARL13B, ARL17A, ARMC3, ARNT2, ASIC2, ATG2B, ATP10A, ATP10D, ATP13A3, ATP2B1, ATP2C1, ATP5IF1, ATP5MC3, ATRN, ATRNL1, ATXN10, AUTS2, B9D1, BABAM2, BACH2, BCAM, BCKDHB, BCL6, BICC1, BICD1, BLTP1, BMP1, BMP6, BMP7, BMPR1B, BNIP3L, BOC, BPTF, BTLA, C11orf58, C19orf18, C1QTNF7, C1orf21, C8orf34, CABCOCO1, CACHD1, CACNA1B, CACNA1H, CAMKMT, CAMTA1, CAPN2, CAPZA2, CCDC14, CCDC148, CCDC198, CCDC85A, CCDC92, CCN2, CCNH, CCNL1, CCNL2, CCNYL1, CD200, CDC14A, CDC16, CDC27, CDC37L1, CDC42BPA, CDC42EP3, CDCA7L, CDH1, CDH2, CDK5RAP3, CEACAM19, CECR2, CEP112, CEP164, CEP63, CEP85L, CFAP251, CFAP53, CFAP54, CFAP96, CFH, CHIC2, CHN1, CLEC16A, CLIC5, CLIP4, CNTLN, CNTN4, COBL, COL11A1, COL14A1, COL26A1, COL4A1, COL4A2, COL4A5, COL4A6, COLEC10, COMMD10, CPAMD8, CPEB4, CPSF6, CRIM1, CRMP1, CTIF, CTNNAL1, CTSC, CTTNBP2, CWC22, CYBRD1, CYP2R1, DAAM2, DAPK1, DAPL1, DCDC2, DCUN1D2, DDX17, DDX31, DENND4A, DHRS3, DHRS7B, DIPK2A, DLG2, DMD, DMXL1, DNAAF9, DNAH14, DNAI4, DNAJA3, DNAJC6, DNHD1, DOC2B, DOCK11, DOCK4, DOK5, DOK7, DPP6, DPP8, DPYD, DRC1, DSCAML1, DSTN, DTX1, DYM, DZIP1L, EBF1, EDIL3, EFCAB11, EFCAB13, EFNA5, EFR3A, EIF2AK2, EIF2AK4, EIF3M, EIPR1, ELAVL1, ELMO1, EMID1, EML4, EMP2, EMSY, ENSA, ENTREP2, EPB41L5, EPCIP, EPHA4, EPN3, EPS8L1, ERBB4, ERCC1, ERCC6L2, ERP27, ETS2, EVC, EXOC6, EXT1, EYA2, F5, FADS2, FAM114A1, FAM114A2, FAM185A, FANCL, FARP1, FARP2, FAT1, FBN2, FBXL17, FBXL2, FBXL3, FBXL7, FBXO17, FDFT1, FER, FERMT2, FGF13, FGFR2, FHIP1A, FHL2, FLG, FLNB, FLRT2, FLVCR2, FMN2, FNBP1, FOS, FOSB, FRMD3, FRMD4A, FRMD4B, FRS2, FRY, FTO, GABARAPL2, GADD45B, GALNT10, GALNT14, GFOD1, GHR, GLCCI1, GLI2, GLIS3, GMDS, GNAS, GNE, GOLGA8B, GOLM2, GPAT3, GPATCH8, GPC3, GPC4, GPCPD1, GPR176, GPSM2, GRAMD1A, GRID1, GRM8, GSAP, GTF2IRD1, GUCY1B1, GULP1, HELB, HES1, HIPK2, HK2, HKDC1, HLCS, HMGB1, HMGCS1, HMGN2, HNF1B, HNRNPLL, HOMER1, HOMER2, HOXA3, HRH1, HS6ST3, HSPA12A, ICA1L, IFI16, IFT54, IGFBP2, IGFBP7, IGSF11, IGSF9B, IL15, IL6ST, ILDR2, INSYN1, INTS3, INVS, IPCEF1, IPO9, IQCN, IQGAP1, ISM2, ITFG1, ITGA1, ITGA3, ITGB8, ITIH5, ITM2B, ITPR1, JUN, JUNB, KANTR, KATNIP, KAZN, KCNB1, KCNE3, KCNIP1, KCNJ16, KCNJ6, KCNT2, KCTD8, KIAA1328, KIF12, KIF26B, KIF27, KIRREL1, KIRREL3, KLF7, KLHDC10, KLHL24, KLK6, KLK7, KLRG2, KMO, KTN1, LAMA5, LAMB1, LARGE1, LBH, LDAH, LDB2, LDLR, LEF1, LEMD2, LIFR, LIMK2, LIPC, LIPG, LIX1, LMO7, LMOD1, LMX1B, LONP1, LONRF1, LOXL4, LPCAT2, LRCH3, LRFN2, LRFN5, LRP2, LRRC27, LRRC9, LSM14A, LUC7L3, MACF1, MAGI2, MAMDC2, MAML2, MAML3, MAP1LC3B2, MAP2, MAP2K4, MAP2K5, MAP4K3, MAP4K5, MAPK1, MAPK10, MAPK4, MAPK8, MARCHF6, MARK3, MAU2, MBD5, MBD6, MBNL2, MBOAT2, MCPH1, MDGA2, MDM4, MED13L, MED27, MEF2A, MEGF9, MEIS2, METTL15, METTL3, MFAP3, MGME1, MIPOL1, MLLT3, MMP26, MMP28, MOSMO, MPP3, MROH1, MROH8, MSH2, MSMO1, MTA3, MTERF2, MTIF3, MTMR10, MTR, MVB12B, MYEF2, MYO1C, MYO1D, MYO1E, MYO9A, MYOF, MYRIP, N4BP2, N4BP2L1, NALCN, NALF1, NAV3, NBAS, NBPF1, NBPF19, NCALD, NDFIP1, NEBL, NECAB1, NECTIN2, NEDD9, NEK11, NEK7, NELFA, NEXMIF, NF1, NGF, NID2, NKTR, NLGN1, NLK, NMD3, NPAS3, NPHP1, NPHS1, NPR1, NPR3, NR3C2, NRG1, NRP1, NRP2, NSF, NSMF, NT5C3B, NTM, NTN4, NTRK3, NUAK2, OCA2, OSBPL10, OSMR, OTUD7B, PABPC1, PABPC1L, PACRG, PACRGL, PAG1, PAK3, PALLD, PAM, PARD3, PARD3B, PARD6B, PARP11, PARVA, PAWR, PAX8, PCCB, PCDHGA1, PCED1B, PCM1, PCP4, PDE1A, PDE3A, PDE7B, PDGFD, PDGFRB, PDS5B, PDXK, PDZD2, PDZK1, PEAK1, PELI1, PEX14, PGR, PHACTR1, PHACTR3, PHC3, PHF12, PHF7, PHKB, PHLDB1, PIAS1, PIAS3, PIGG, PIGK, PIK3CA, PIP5K1A, PKHD1L1, PKN2, PKNOX1, PLA2G7, PLA2R1, PLAGL1, PLCD3, PLCE1, PLEKHH1, PLEKHH2, PLXNB1, PNISR, PNKD, PNN, PNPLA7, POGZ, POLI, POU5F1, POU6F2, PPA1, PPA2, PPP1R21, PPP1R3C, PPP1R42, PPP2R2B, PPP2R2D, PPTC7, PRDM11, PRDM5, PRH1, PRKAA1, PRKAA2, PRKCA, PRKCE, PRKCI, PRKD1, PRMT1, PROM1, PROX1, PRRT3, PRSS23, PSORS1C1, PTBP2, PTBP3, PTCH1, PTK2, PTPN13, PTPN14, PTPRA, PUM2, PVR, PWWP3A, PXDC1, QKI, QSOX2, QTMAN, RAB11A, RAB27A, RABGAP1L, RABL6, RAD23B, RAD51B, RAI14, RALGAPA1, RAP1GAP, RAPGEF3, RASA2, RASSF7, RAVER2, RBBP6, RBFOX1, RBFOX2, RBMS1, RCOR3, RECK, RELCH, RERE, RERG, RFLNA, RFX3, RHEB, RHOBTB3, RIC8B, RIPOR1, RNF115, RNF144A, RNF144B, RNF149, RNF150, RNF157, RNF180, RNF19A, ROCK1, RORA, RPGRIP1L, RPH3AL, RPS6KA2, RPS6KA6, RPS6KC1, RYR3, SASH1, SBF2, SC5D, SCAF8, SCAPER, SCCPDH, SCFD1, SDC2, SEMA4D, SEMA5B, SEMA6D, SEPTIN10, SEPTIN2, SERINC5, SETD2, SF3A2, SFMBT2, SGCD, SGIP1, SGMS1, SGO2, SGPL1, SH3BP4, SH3KBP1, SHANK2, SHISA9, SHROOM2, SHROOM3, SIN3A, SIPA1L2, SKAP2, SLC19A1, SLC24A3, SLC25A13, SLC25A27, SLC27A6, SLC35F4, SLC35F5, SLC35G1, SLC44A3, SLC48A1, SLC4A11, SLC4A8, SLC6A6, SLC7A6, SLIT3, SMAD2, SMAD4, SMAD6, SMARCA2, SMARCAL1, SMG7, SNED1, SNTB1, SNX11, SNX25, SNX8, SOCS3, SOCS5, SOCS7, SORT1, SOX6, SPAAR, SPATA6, SPATA7, SPESP1, SPICE1, SPIDR, SPNS2, SPOCK1, SPOCK2, SPTAN1, SPTBN4, SPTLC2, SQLE, SREBF2, SRGAP1, SRGAP2B, SRSF10, SSBP2, STAT1, STK33, STK4, STOX2, STRN3, STX7, SULF1, SULT1A1, SULT1C4, SUPT3H, SUPT7L, SUSD6, SYNE1, SYNGAP1, SYNGR1, SYNJ2, SYT2, SYTL2, TAF15, TAPBPL, TBC1D23, TBCK, TBL1X, TBL1XR1, TCERG1, TCF21, TCF7L1, TDRD3, TDRD7, TEAD1, TEAD3, TEC, TENM2, TENM3, TENT2, TFDP2, TGFBR2, TGFBR3, THBS1, THRB, THSD7A, TLE4, TLK1, TLL2, TMEM163, TMEM178A, TMEM184B, TMEM232, TMEM260, TMEM33, TNC, TNFRSF11B, TNNT2, TNRC6B, TNRC6C, TNS1, TOGARAM2, TOM1L2, TPM1, TPM2, TPTEP2-CSNK1E, TRAF1, TRAF3, TRAK1, TRAPPC10, TRIM2, TRIM67, TRMT11, TRMT44, TRPC1, TRRAP, TSEN2, TSHZ2, TSPAN12, TSPAN2, TSPAN5, TTC13, TTC17, TTC3, TTC8, TUFT1, TUSC3, TXK, U2SURP, UACA, UBAP2, UBE2N, UBE2O, UBE3A, UBR1, UGCG, UNC5C, UPP2, USP12, USP24, USP25, USP32, USP34, UTRN, UVRAG, VASH1, VAT1L, VEGFA, VEPH1, VKORC1L1, VPS41, VPS45, VPS53, VPS54, VWA3A, WBP2NL, WDR27, WDR43, WDR70, WIPF3, WNT5B, WSCD2, WT1, WWC1, WWOX, XAF1, XKR4, XKR6, XPO1, XRN1, XRRA1, XYLT1, YLPM1, YWHAB, ZBED11, ZBTB1, ZBTB10, ZBTB14, ZBTB44, ZBTB7C, ZBTB8A, ZC3H7A, ZCCHC14, ZDHHC14, ZDHHC3, ZFP36L2, ZFPM2, ZFTA, ZFX, ZFYVE16, ZFYVE28, ZKSCAN1, ZMYND11, ZMYND8, ZNF146, ZNF148, ZNF208, ZNF280D, ZNF32, ZNF423, ZNF439, ZNF441, ZNF536, ZNF571, ZNF608, ZNF614, ZNF621, ZNF718, ZNF721, ZNF83, ZNF846, ZNF865, ZNF91, ZNF98, ZNRF3, ZRANB2
Column: DataSheet3.xlsx-Suppl_table_11_4-Unnamed_1

Genes (9): CDKN1A, ETFB, FAIM, IER3, LGALS2, SLC3A2, TMED7, TSTD1, ZFP36
Column: DataSheet3.xlsx-Suppl_table_11_5-Unnamed_1

Genes (321): AASS, ACOT1, ACSM1, ACTR2, ACTR3, ADI1, AGBL3, AHSG, AIMP1, AK7, AKAP9, ALDH1A2, ALG6, ANKFY1, ANKRD46, APOBEC3C, APOL6, APPL1, ARFIP2, ARHGAP19, ARHGAP44, ARMC6, ASNS, ATN1, ATP2A2, ATXN7L2, AUP1, AUTS2, BLTP1, BMPR1B, BOK, BRD3, BTRC, C18orf54, CALD1, CASP7, CAST, CAV1, CCDC121, CCDC142, CCDC91, CD226, CDKL2, CEBPZ, CENPX, CEP164, CHEK2, CHIC1, CIAO3, CIRBP, CLDN1, CNIH3, CNOT6L, CNTRL, COL11A1, COL14A1, COL4A5, CORO1B, CRCP, CREBRF, CSRNP2, CTTNBP2, CWF19L2, CYP51A1, DBN1, DBP, DCAF1, DCXR, DDX31, DEPTOR, DERL1, DGKE, DHRS2, DHRS3, DMPK, DNAH9, DNAJC11, DOLK, DONSON, DPH3, DPYSL3, DSG2, DTWD1, DUSP28, DUSP7, EEF2K, EHMT2, EIF2AK4, EIF2B2, EPB41L5, EPHA4, ERICH1, ERLEC1, FBXL5, FBXO44, FOXD1, FOXP1, FRY, FSTL1, GCN1, GDAP2, GIGYF1, GKAP1, GMCL1, GNL2, GOLGA3, GPATCH2L, GPBP1L1, GTF2A1, HINT2, HLA-DMA, HMGCR, HMGCS1, HNF1B, HNRNPR, HOXC8, HOXC9, HSPA4, IFIT5, IGFBP5, IKZF5, INSIG1, INTS8, IPO11, ISG20, KAZN, KCND3, KHDRBS1, KLHDC9, KPNA5, KRABD3, LAD1, LARP1B, LCA5L, LDB2, LETM2, LGI2, LPXN, LSM4, LY75, MAML3, MAP4K3, MAP4K4, MBTPS2, MCM2, MCRIP2, MCRS1, ME2, MED6, METTL6, MSRB3, MTMR10, MTMR4, MTPN, MYG1, MYL9, NAGS, NAP1L4, NBAS, NCAPG2, NCKAP1, NELFB, NF1, NFKBIB, NISCH, NKTR, NLRP1, NPR3, NT5C, NUCLEOLIN, NUP58, PABIR2, PABPN1, PALLD, PALM3, PAM, PARD6B, PARS2, PASK, PCDHB10, PCF11, PCMTD2, PCP2, PDE1A, PDHX, PDPN, PDZD4, PHACTR2, PHF20, PHKB, PIGK, PINK1, PLK1, PNPO, POLK, POLR1B, POT1, PPM1K, PPP2R2B, PRMT9, PRNP, PROSER3, PRRT3, PSMC3, PSMD2, PTCH1, PTGDS, PTRH1, RAPGEF3, RASSF7, RBM10, RBM12, RBMXL1, RCN2, RDX, RFX7, RHBDF1, RHOQ, RICTOR, RIPK1, RNF19B, RNF44, RNPC3, RPGRIP1L, RPL36AL, RPS19BP1, RTN1, S100PBP, SBNO2, SEC11C, SEMA3D, SEMA3F, SENP6, SESN3, SETD3, SFXN5, SH3GLB2, SLC16A7, SLC25A36, SLC29A1, SLC2A1, SLC34A3, SLC35E2B, SLC38A7, SLC4A1, SLC4A11, SLC71A2, SLITRK2, SLPI, SMARCA2, SMARCC2, SMARCD3, SMC3, SNAP29, SNPH, SNTB1, SNX21, SPART, SPIN4, SPOCK2, SRRM1, SRSF10, STEAP2, STMN1, STT3B, SULF2, SYNE1, SYNPO, TAF1, TARS3, TBC1D25, TCEAL5, TCF21, TCP11L2, TECPR2, TFAM, TFDP1, TGFBR3, TIMM17A, TMEM52B, TMEM65, TNNT2, TNS1, TNS3, TONSL, TRIM27, TSNAX, TUBA4A, UBA6, UBE3C, UBR3, UBTF, ULK4, UNC119, UQCC4, USP14, USP36, USP7, UTP14C, VAMP5, VHL, VPS13B, VPS50, VRK3, WDR41, WT1, XRRA1, ZBTB7B, ZDHHC15, ZFP82, ZMYM3, ZNF148, ZNF200, ZNF273, ZNF292, ZNF510, ZNF579, ZNF583, ZNF594, ZNF84, ZNG1B
Column: DataSheet3.xlsx-Suppl_table_11_6-Unnamed_1

Paper: PMC11444976 (part 1 of 2)
